Paper: PMC12621708
Source: Rummagene, which extracts columns of genes from supplementary tables. Genes are given as human symbols even where the study used another organism, and not in the table's order.

Column: media-2.xlsx-Upregulated_DEGs-Collection_Method_Tasso-collected_blood
Genes (457): ABCA1 ABTB2 ACOD1 ACSL1 ACSL5 ADAMDEC1 ADAR ADGRE1 ADM ADORA2A ADPRH AEN AGAP3 AGRN AGTRAP AK4 ANKRD33B ANXA5 APOBEC3A APOBEC3A_B APOL6 AQP9 AREG ARHGAP31 ARL5B ARNT2 ASTL ATF5 ATG7 ATP13A3 ATRIP B4GALT5 BAALC BATF BATF2 BCL2A1 BCL2L14 BCL3 BCL6 BST2 C11orf96 C1QTNF1 C2CD4A C3 C3AR1 CACNA1A CAMK1G CAMKK2 CASP5 CBLN3 CCL20 CCL22 CCL23 CCL3 CCL3L1 CCL4 CCL4L1 CCL4L2 CCM2L CCND1 CCRL2 CD22 CD274 CD276 CD38 CD69 CD80 CD82 CD83 CDC42EP2 CDKN1A CDKN2B CEMIP CFB CFLAR CH25H CHRNA6 CKAP2L CKB CLEC4E CLIC4 CMPK2 CMTR1 CNP COL13A1 COL17A1 COXFA4L3 CPAMD8 CRLF2 CSF2 CSF2RB CSF3 CSRNP1 CXCL10 CXCL13 CXCL2 CYB5R2 CYP2J2 DCUN1D3 DDIT4 DDX60 DDX60L DHX58 DLL1 DMXL2 DNAAF1 DNAH17 DRAM1 DTX3L DUSP2 DUSP5 EBI3 EHD1 EHD4 EHF EIF2AK2 ELOVL7 EML2 EPOP EPSTI1 ERICH3 ESPL1 ETS2 ETV7 F3 FAAH2 FAM186B FAP FBXO6 FCAR FEZ1 FFAR1 FFAR2 FFAR3 FJX1 FNDC3B FSCN1 FXYD6 G0S2 GADD45B GBP1 GBP4 GBP5 GCH1 GEM GGT5 GJB2 GK GNA15 GPR31 GPR4 GPR42 GPR84 GPRC5A GRAMD1A GSDME GTPBP1 GTPBP2 HAPLN3 HCAR3 HCK HELZ2 HERC5 HERC6 HES4 HK2 HPN HRH1 HS3ST3B1 HSH2D ICAM1 IDO1 IER5 IFI16 IFI35 IFI44 IFI44L IFI6 IFIH1 IFIT1 IFIT2 IFIT3 IFIT5 IFITM1 IFNB1 IGFN1 IGSF3 IL10 IL12B IL13 IL15RA IL1A IL1B IL1RN IL23A IL27 IL2RA IL36G IL36RN IL4I1 IL4R IL6 INAVA INHBA INSIG1 IRAK2 IRAK3 IRF5 IRF7 IRF9 ISG15 ISG20 ITGB8 JAK3 JUNB JUP KANK1 KCNJ2 KCNN1 KLHDC7B KPTN KYNU LAD1 LAMB3 LAMP3 LAP3 LENG9 LGALS3BP LGALS9 LILRB4 LIMK2 LMNB1 LOC107987292 LOC112267968 LOC124904395 LOC124904439 LRRC32 LY6E LYN LYPD3 MAD2L2 MAFF MAP1LC3A MAP3K8 MAPK11 MARCKS MCTP1 MET MFSD2A MGLL MLLT6 MMP14 MOV10 MRPL52 MSC MT2A MTF1 MX1 MX2 MYBPC3 MYEOV N4BP1 NADK NBN NCF4 NCR3LG1 NECTIN1 NEU4 NEURL3 NEXN NFE2L3 NFKB1 NFKB2 NFKBIA NFKBIB NFKBID NFKBIE NFKBIZ NIPAL4 NKX3-1 NLRC5 NLRP3 NMI NOCT NOD2 NR4A3 NR5A2 NRP2 NUP62 OAS1 OAS2 OAS3 OASL OLIG1 OLIG2 ORM1 ORM2 OTOF PARP10 PARP12 PARP14 PARP9 PAX5 PDGFRL PFKFB3 PHF11 PHF19 PHLDA2 PI3 PIK3AP1 PIM2 PIM3 PLAGL2 PLAU PLAUR PLEK PLS3 PLSCR1 PML PNPLA1 PNPT1 POU2F2 PPP1R15A PRG2 PRKD2 PRR16 PTGER4 PTGES PTGS2 PTK2B PTX3 PYCR1 RAB3C REC8 RELB RHBDF2 RHCG RHOU RHOV RIGI RIN2 RIPK2 RND1 RNF144B RNF207 RNF213 RNF228 RSAD2 RTP4 SAMD14 SAMD9L SAMSN1 SAT1 SBNO2 SCARF1 SCN1B SEMA6A SEMA7A SERPINB1 SERPINB7 SERPINB9 SGPP2 SH2D3A SHFL SIGLEC1 SIGLEC14 SLAMF7 SLC11A2 SLC2A6 SLC30A4-AS1 SLC35B2 SLC43A3 SLC7A7 SLC9A8 SLCO4A1 SMAD3 SMG9 SNX9 SOCS1 SOCS3 SOD2 SOX5 SP110 SPATC1 SPATS2L SPHK1 SPINT2 SRC SSTR2 SSTR3 ST3GAL2 STAT1 STAT2 STAT5A STON2 STX11 SYNJ2 TAGAP TAP1 TAP2 TAPBP TCFL5 TDRD7 TFEC TFPI2 TICAM1 TMEM185B TMEM229B TNF TNFAIP3 TNFAIP6 TNFRSF18 TNFRSF1B TNFRSF4 TNFRSF9 TNFSF10 TNFSF13B TNFSF15 TNIP1 TNIP2 TNIP3 TOR1B TRAF1 TRAF3 TRAF3IP2 TRAF4 TRAFD1 TREX1 TRIM14 TRIM21 TRIM22 TRIM25 TRIM26 TRIM36 TRIM5 TRIP10 UBE2L6 UNC119 UNC93B1 UPB1 UPP1 USP18 VAV1 VEGFA VILL WTAP XAF1 XBP1 ZBP1 ZBTB32 ZC3H12A ZCCHC2 ZMIZ2 ZNF385C ZNFX1 ZNRF1 ZSWIM4

Column: media-2.xlsx-Downregualted_DEGs-Collection_Method_Tasso-collected_blood
Genes (344): ABAT ABHD5 ACOX1 ADAP2 ADCY4 ADORA2B AGO4 AGPAT2 AK5 AKTIP ALDH3B1 ALS2CL AMPD2 AOC2 AOC3 APBB1IP ARHGAP18 ARHGEF18 ARID3B ARRB1 ARRDC4 ARSG ATG16L2 ATP6V0A1 AXIN2 B3GALNT1 B3GNT8 BBC3 BMP6 BST1 C10orf105 C11orf21 C14orf132 C16orf54 C5AR1 C5AR2 CA4 CACNA1I CAMKK1 CARD19 CARD9 CARNS1 CASS4 CASTOR1 CAVIN1 CBFA2T3 CCDC125 CCNG2 CCNY CD151 CD163 CD300C CD300LB CD300LF CD9 CEACAM21 CEACAM4 CEBPA CEP295NL CEP63 CFAP119 CHST13 CIDEB CKLF CLDN9 CLMN CLSTN3 CMKLR1 CMTM1 CMTM2 CORO1C CPPED1 CREB5 CRISPLD2 CSF1R CXCL6 CXCR1 CXCR2 CYP4F12 CYP4F3 DAB2 DAPK2 DBP DCHS1 DEF8 DGKD DGKZ DHRS7 DHRS9 DOCK6 DOK2 DOP1B DPEP2 DPEP3 DTX4 DVL3 DYNC1LI1 EEPD1 EFCAB12 ENC1 ENG EPPK1 EVI2B F11R FABP5 FAM114A1 FAM174A FAM20C FBP1 FBXL16 FCGR3A FCGR3B FCGRT FCN1 FCRL6 FGFBP2 FN1 FOS FPR3 FRAT1 FRAT2 G6PD GADD45G GASK1B GLIPR2 GNG7 GPAT3 GPNMB GPR160 GRAMD1C GUCY2D HAL HDAC5 HHEX HIC1 HOMER3 HPCAL1 HSD17B11 HSPA6 HSPG2 IER5L IGSF9B IMPA2 INAFM2 INF2 INKA2 IQCE IRAG1 ISL2 ITGB2 ITPK1 JDP2 KCNE3 KCNQ1 KCTD12 KIF3C KLF7 KLHDC8B KRT81 KRT86 LBR LGR6 LILRA1 LILRA2 LINGO3 LOC112267855 LOC124903698 LOC728392 LRP1 LRRC4 LRRC75A LRRK1 LTB4R MAFB MAP3K2 MAPK3 MAPKAPK3 MAST3 MBD4 MEF2C MERTK MFGE8 MGST1 MINDY1 MITF MME MMP25 MMP28 MPEG1 MROH6 MRTFA MSR1 MYADM MYO1F MYO7B NAB2 NAPRT NBEAL2 NCKAP5L NDST1 NECAB2 NEK6 NLRP12 NLRP6 NMUR1 NOTCH3 NRCAM NUAK2 OGFRL1 OLFML2B OPRL1 OR5AN1 ORAI3 OXER1 P2RX1 P2RY1 P2RY13 PADI4 PANX2 PAQR5 PCDH12 PDZD8 PEAK3 PECAM1 PGD PHC2 PITPNM2 PLCB2 PLEKHG3 PLOD1 PLPPR2 PLXDC2 PPARG PPM1M PPP1R3D PRAM1 PRKCB PROC PTEN PTGDR2 PYCARD PYGL RAB11FIP1 RAB11FIP4 RAB37 RAB3D RAB7B RAP1GAP2 RAP2B RCN3 RFLNB RGS12 RGS14 RGS2 RHOB RIPK4 RNASE1 RNASET2 RNF141 RNPEP RPGRIP1 S100A4 S100A6 S1PR3 SACK1F SDS SEMA4B SIGLEC7 SIGLEC9 SIRPB2 SLC16A14 SLC16A5 SLC16A6 SLC18A2 SLC19A1 SLC22A15 SLC23A2 SLC2A4RG SLC37A2 SLC45A4 SLC7A8 SLC9D1 SLCO2B1 SMAD6 SNAI1 SNX18 SORL1 SOWAHC SOWAHD SPINT1 SPNS2 SPP1 SPRED1 SPRY2 SSH3 ST14 ST3GAL6 ST8SIA4 STAB1 STEAP4 STK38L STX10 STX6 SULF2 SULT1A1 SUN2 SYTL1 TBL2 TBXAS1 TFEB TGFBI THBD TIGD3 TIMP2 TINAGL1 TIPE2 TK2 TKT TLR1 TLR6 TLR9 TM6SF1 TMCC1 TMEM45B TNFRSF10C TNFRSF12A TNRC18 TP53I11 TSC22D3 TSHZ3 TSPAN32 TTYH3 TUBA1A TWF2 TXNIP UBE2R2 UHRF1 VCAN VIPR1 VSIG4 VSIR VWA7 VWF ZNF467

Column: media-3.xlsx-Upregulated_DEGs-Collection_Method_Phlebotomy_draw
Genes (994): ABCA9 ABCC1 ABTB2 ACOD1 ACOT9 ACP2 ACSL1 ACSL5 ADA ADAM17 ADAMDEC1 ADAMTS14 ADAMTS17 ADAR ADGRB1 ADGRE1 ADGRE5 ADM ADORA2A ADPRH ADRA1B ADTRP AFF1 AGRN AIM2 AK2 AK4 ALCAM AMOTL2 ANKFY1 ANKRD22 ANKRD33B ANKRD66 ANXA2 ANXA2R ANXA3 ANXA5 AOC1 AP1S3 APOBEC3A APOBEC3A_B APOBEC3B APOBEC3F APOBEC3G APOL1 APOL2 APOL3 APOL4 APOL6 AQP9 ARHGAP22 ARHGAP23 ARHGAP31 ARHGEF10L ARHGEF3 ARID4B ARID5A ARID5B ARL5B ARL8B ARNT2 ARSB ASAP2 ASCL2 ASPHD2 ASTL ATF3 ATF5 ATG3 ATG7 ATP10A ATP13A3 ATP1A1 ATP1B3 ATP6AP1 ATRIP AZIN1 B3GNT5 B4GALT4 B4GALT5 BAIAP2L1 BATF BATF2 BATF3 BAZ1A BCL2 BCL2A1 BCL2L14 BCL3 BLVRA BLZF1 BMAL2 BMF BNIP5 BRCA2 BST2 BTBD19 BTG2 BTG3 BTN2A2 BYSL C17orf113 C19orf12 C1QB C1QTNF1 C1orf122 C2 C2orf66 C3 C3AR1 CACNA1A CAMK1G CAPNS2 CARD16 CASP1 CASP10 CASP4 CASP5 CASP7 CASZ1 CBLN3 CCDC194 CCDC71L CCDC9 CCL1 CCL19 CCL2 CCL20 CCL22 CCL23 CCL3 CCL3L1 CCL4 CCL4L1 CCL4L2 CCL8 CCM2L CCN2 CCNA1 CCNL1 CCR5 CCR7 CCRL2 CCSER1 CD22 CD24 CD274 CD276 CD38 CD40 CD44 CD48 CD69 CD80 CD82 CD83 CDC42EP2 CDC42EP5 CDCA4 CDH2 CDK2 CDKN1A CFAP46 CFAP97D1 CFB CFL2 CFLAR CFP CGAS CH25H CHI3L2 CHMP4B CHMP5 CHRNA6 CHST12 CISH CKAP4 CKB CLEC4D CLEC4E CLEC5A CLEC6A CLIC4 CMKLR1 CMPK2 CMTR1 CNDP2 CNP COL13A1 COXFA4L3 CPAMD8 CPM CPNE4 CRIM1 CRLF2 CSF1 CSF2 CSF2RB CSF3 CSRNP1 CSTF3 CXCL10 CXCL11 CXCL16 CXCL2 CXCL9 CYB5R2 CYBB CYP2J2 CYP3A5 CYP3A7 DACT3 DAPP1 DBF4B DCUN1D3 DDIT4 DDO DDX21 DDX60 DDX60L DEPP1 DHRS13 DHX58 DLEC1 DLL1 DMXL2 DNAAF1 DNAJA1 DNPEP DOC2B DOCK4 DOT1L DRAM1 DRAP1 DRC4 DTX3L DUOX2 DUSP5 DYNLT1 DZIP1L EBI3 ECE1 EDA EDN1 EGR3 EHD1 EHD4 EIF2AK2 EIF4A3 EIF5A ELK1 EMILIN2 ENO1 ENPP2 EPM2AIP1 EPOP EPSTI1 ERAP2 ERICH3 ESPL1 ETV3 ETV3L ETV5 ETV6 ETV7 EXOC3L1 EXOC3L4 EXOSC9 EXT1 EYA3 EZH2 F3 FAAH2 FABP5 FAM124A FAM177A1 FAM184A FAM186B FAP FAS FBXO6 FCAR FCGR1A FCHSD2 FCRL3 FEZ1 FFAR1 FFAR2 FFAR3 FGD2 FLOT1 FLT1 FLVCR2 FMNL3 FNDC3A FNDC3B FPR2 FRMD3 FSCN1 FSD1L FUT4 FXYD6 FYTTD1 FZD4 G0S2 GADD45B GARIN4 GAS7 GBP1 GBP2 GBP3 GBP4 GBP5 GBP6 GBP7 GCGR GCH1 GCNT2 GGT5 GJA3 GJB2 GK GK3 GNB4 GNG10 GNG4 GPBP1 GPC3 GPC4 GPC5 GPR108 GPR132 GPR137B GPR141 GPR31 GPR35 GPR42 GPR65 GPR84 GRAMD1A GREM2 GRIN3A GRINA GSDMD GSDME GTF2B GTF3C6 GTPBP1 GTPBP2 HAMP HAPLN3 HAVCR2 HCAR2 HCAR3 HCK HDGFL3 HDX HELB HELZ2 HERC5 HERC6 HES4 HESX1 HHLA2 HIF1A HILPDA HIVEP1 HIVEP2 HLA-DRA HM13 HPN HRH1 HS3ST3A1 HS3ST3B1 HSCB HSD11B1 HSP90AA1 HSP90AB1 HSPA13 ICAM1 IDO1 IDO2 IER3 IER5 IFI16 IFI27 IFI35 IFI44 IFI44L IFI6 IFIH1 IFIT1 IFIT2 IFIT3 IFIT5 IFITM1 IFITM3 IFNB1 IFNG IFT56 IGFBP4 IGSF3 IGSF6 IKBKE IKZF4 IL10 IL10RA IL12A IL12B IL12RB2 IL13 IL15 IL15RA IL17RB IL17RD IL17REL IL1A IL1B IL1RN IL23A IL27 IL2RA IL31RA IL32 IL36G IL4I1 IL6 INAFM1 INHBA INPP4B INSIG1 IPO4 IRAK2 IRAK3 IRF1 IRF5 IRF7 IRF8 IRF9 IRS1 ISG15 ISG20 ISLR ISOC2 ITGA1 ITGB8 IVNS1ABP JAG1 JAK2 JUNB JUP KARS1 KCNA2 KCNJ2 KCNK5 KCNN1 KDSR KIAA1217 KIF1C KLF10 KLF4 KLF5 KLHDC7B KMO KPTN KYNU LACC1 LACTB LAD1 LAG3 LAMA3 LAMB3 LAMP3 LAMP5 LAP3 LCN2 LENG9 LGALS1 LGALS3BP LGALS9 LGMN LHFPL2 LIFR LILRB1 LILRB4 LIMK2 LMNB1 LMO2 LOC102723996 LOC105371932 LOC107984936 LOC107986860 LOC107987171 LOC107987292 LOC112267968 LOC124904395 LOC124904439 LONRF1 LRRC3 LRRC32 LRRC59 LSS LTA LY6E LYN LYSMD2 MAD2L2 MAFF MAGI3 MAGT1 MAML2 MAP1LC3A MAP3K13 MAP3K8 MAPK11 MARCKS MARCO MAS1 MASTL MB21D2 MCOLN2 MCTP1 MDK METTL1 MFSD2A MGLL MIA3 MICB MLKL MLLT6 MMP14 MN1 MOB3C MOV10 MR1 MRAS MRPL14 MRPL52 MS4A7 MSC MT2A MTCL1 MTF1 MTHFD1L MTHFD2 MTMR11 MUC1 MVP MX1 MX2 MYC MYD88 MYDGF MYO10 MYO1B MYOF N4BP1 NABP1 NAPA NAV3 NBN NCOA7 NDST2 NDUFA9 NDUFV2 NECAP1 NECTIN2 NEK8 NEU4 NEURL3 NEXN NFE2L2 NFE2L3 NFIL3 NFKB1 NFKB2 NFKBIA NFKBIB NFKBID NFKBIE NFKBIZ NIBAN1 NKIRAS1 NLN NLRC5 NME1 NMI NOCT NOD1 NOD2 NR1H3 NR4A1 NRP2 NT5C3A NTN1 NUB1 NUCB1 NUDCD1 NUP62 OAF OAS1 OAS2 OAS3 OASL OGFR OR2I1 OR2T10 OR2T11 OR2T2 ORM1 ORM2 OTOF OTUD5 P2RX4 P2RX5 P2RX7 P2RY14 P2RY6 PABIR3 PAF1 PAICS PALM2AKAP2 PARP10 PARP11 PARP12 PARP14 PARP9 PATL1 PDCD1LG2 PDE4B PDGFRL PDLIM5 PDZD2 PEA15 PEF1 PEG10 PELI1 PGAP1 PHACTR2 PHF11 PHLDB1 PI3 PI4K2B PIGV PIK3AP1 PIM2 PIM3 PIP5K1A PIWIL4 PKIG PLA2G7 PLAAT4 PLAC8 PLAGL2 PLAT PLAU PLCB4 PLEK PLEKHA4 PLEKHF2 PLEKHG7 PLEKHH1 PLEKHM3 PLGRKT PLK3 PLSCR1 PLSCR2 PML PNPLA1 PNPT1 PPA1 PPM1K PPP1R15A PPP1R17 PPRC1 PRDM1 PRDX4 PRF1 PRG2 PRKD2 PRR29 PRR5L PRUNE2 PSMA2 PSMA3 PSMA4 PSMA5 PSMA6 PSMB8 PSMB9 PSMD3 PSME2 PSTPIP2 PTAFR PTGER2 PTGER4 PTGES PTGIR PTK2B PTPN1 PTX3 PUS3 PYCR1 RAB12 RAB13 RAB20 RAB21 RAB29 RAB39A RAB5C RANGAP1 RAP2C RAPGEF3 RARRES1 RASGEF1B RASGRP3 RASSF4 RBBP6 RBCK1 RBM43 RCN1 RELA RELB RFX2 RGL1 RGS1 RGS16 RHBDF2 RHOV RIGI RIN2 RIPK1 RIPK2 RND1 RNF115 RNF144B RNF152 RNF157 RNF19B RNF207 RNF213 RNF228 RORB RPS6KC1 RSAD2 RSPH9 RTCB RTN2 RTP4 RUBCN RUMY1 RUMY2 RUMY4 RXFP1 SAMD4A SAMD9 SAMD9L SAMHD1 SAMSN1 SASH1 SAT1 SBNO2 SCARB2 SCARF1 SCN1B SCYL3 SDC4 SEC24A SEC24D SECTM1 SEMA6A SEPTIN4 SERPINB1 SERPINB9 SERPING1 SFRP1 SGPP2 SH2D3A SHFL SHOX2 SHROOM3 SIGLEC1 SIRPA SLAMF7 SLAMF8 SLC11A2 SLC12A8 SLC15A3 SLC1A2 SLC1A3 SLC25A28 SLC2A6 SLC30A4 SLC30A4-AS1 SLC31A2 SLC32A1 SLC35A2 SLC35B2 SLC39A8 SLC41A2 SLC43A3 SLC6A12 SLC71A1 SLC7A5 SLC8A2 SLC9A8 SLCO5A1 SLFN12L SLFN5 SMAD3 SMCO4 SMG1 SMG7 SMG9 SMPDL3A SNAI1 SNN SNX20 SOBP SOCS1 SOCS3 SOD2 SORT1 SOX5 SP100 SP110 SP140 SP140L SPACA6 SPATC1 SPATS2L SPHK1 SPINT2 SPPL2A SPRED2 SPSB1 SQOR SRC SRGAP2 SRGAP2B SRGAP2C SRGN SRP54 SSB SSTR2 SSTR3 STAP1 STARD3NL STARD8 STAT1 STAT2 STAT3 STAT5A STK26 STK3 STOML1 STX11 STX12 SUCNR1 SYNJ2 SYNPO SYNPO2 TAF4B TAGAP TANK TAP1 TAP2 TAPBP TASL TBC1D30 TBC1D9 TCAF2 TCF7L2 TCFL5 TDRD7 TENT5A TESK2 TFEC TFG TGIF2 THBS1 TICAM1 TIFA TIFAB TIMM10 TLCD1 TLCD3A TLDC2 TLR3 TLR7 TMEM106A TMEM123 TMEM126B TMEM139 TMEM140 TMEM150B TMEM185B TMEM208 TMEM229B TMEM231 TMEM255A TMEM268 TMEM62 TMEM64 TMPRSS3 TNF TNFAIP2 TNFAIP3 TNFAIP6 TNFRSF18 TNFRSF4 TNFSF10 TNFSF13B TNFSF15 TNFSF8 TNFSF9 TNIP1 TNIP2 TNIP3 TNK2 TOP1 TOR1B TP53BP2 TP53INP2 TRAF1 TRAF2 TRAF4 TRAFD1 TRANK1 TREM2 TREX1 TRIM14 TRIM21 TRIM22 TRIM25 TRIM26 TRIM36 TRIM38 TRIM5 TRIM56 TRIM69 TRIP10 TTC21A TTC38 TTF2 TTL TUBB6 TYMP UBD UBE2E1 UBE2L6 UBE2S UBE2Z UBR4 UNC93B1 UPB1 USP18 USP25 USP42 VAMP5 VAV1 VILL VPS9D1 VSIG10L WARS1 WNT5A WNT5B WSB1 WTAP XAF1 XBP1 XRN1 YEATS2 ZBP1 ZBTB10 ZBTB32 ZC3H12A ZC3H12D ZC3H7B ZC3HAV1 ZCCHC2 ZDHHC9 ZFP36 ZFYVE26 ZNF200 ZNF267 ZNF385C ZNF620 ZNF672 ZNFX1 ZNG1A ZNG1B ZNRF2 ZSWIM4

Column: media-4.xlsx-Upregulated_DEGs-Collection_Method_Phlebotomy_draw
Genes (814): ABCA9 ABCC1 ABTB2 ACOD1 ACOT9 ACSL1 ACSL5 ADA ADAMDEC1 ADAMTS14 ADAMTS17 ADAR ADGRE1 ADGRE5 ADM ADORA2A ADPRH ADRA1B ADTRP AFF1 AGRN AIM2 AK4 ALCAM AMOTL2 ANKFY1 ANKRD22 ANKRD33B ANKRD66 ANXA2 ANXA3 ANXA5 APOBEC3A_B APOBEC3F APOBEC3G APOL1 APOL2 APOL3 APOL4 APOL6 AQP9 ARHGAP22 ARHGAP23 ARHGAP31 ARHGEF3 ARL5B ARL8B ARSB ASAP2 ASCL2 ATF3 ATF5 ATG3 ATG7 ATP10A ATP13A3 ATRIP AZIN1 B3GNT5 B4GALT5 BAIAP2L1 BATF BATF2 BATF3 BAZ1A BCL2 BCL2A1 BCL2L14 BCL3 BLVRA BLZF1 BMAL2 BMF BNIP5 BRCA2 BST2 BTBD19 BTG3 BYSL C17orf113 C1QB C1QTNF1 C1orf122 C2 C2orf66 C3 C3AR1 CACNA1A CALHM6 CAMK1G CAPNS2 CARD16 CASP1 CASP10 CASP4 CASP5 CASP7 CASZ1 CBLN3 CCDC194 CCDC71L CCDC9 CCL1 CCL19 CCL2 CCL20 CCL22 CCL23 CCL3 CCL3L1 CCL4 CCL4L1 CCL4L2 CCL8 CCM2L CCNA1 CCR5 CCR7 CCRL2 CCSER1 CD24 CD274 CD276 CD38 CD40 CD44 CD48 CD69 CD70 CD80 CD82 CD83 CDC42EP2 CDC42EP5 CDCA4 CDH1 CDKN1A CFAP46 CFAP97D1 CFB CFL2 CFLAR CGAS CH25H CHI3L2 CHMP5 CHRNA6 CHST12 CISH CKB CLEC4D CLEC4E CLEC6A CLIC4 CMPK2 CMTM8 CMTR1 CNDP2 CNP COL13A1 COXFA4L3 CPAMD8 CPM CRACD CRLF2 CSF1 CSF2 CSF2RB CSRNP1 CXCL10 CXCL11 CXCL16 CXCL9 CYBB CYP2J2 CYP3A5 DAPP1 DBF4B DCUN1D3 DDO DDX21 DDX60 DDX60L DENND4A DHX58 DLL1 DMXL2 DNAAF1 DNAJA1 DNPEP DOCK4 DRAM1 DRAP1 DRC4 DTNBP1 DTX3L DUSP5 DYNLT1 DZIP1L EAF1 EBI3 ECE1 EDN1 EGR3 EHD1 EHD4 EIF2AK2 EIF5A ELK1 ELOVL7 ENDOD1 ENO1 ENPP2 EPOP EPSTI1 ERAP2 ERICH3 ESPL1 ETV3 ETV3L ETV6 ETV7 EXOC3L4 EXT1 EZH2 F3 FAAH2 FABP5 FAM186B FAP FAR2 FAS FBXO6 FCGR1A FCHSD2 FCRL3 FEZ1 FFAR1 FFAR2 FFAR3 FLOT1 FLT1 FLVCR2 FMNL3 FNDC3A FNDC3B FPR2 FRMD3 FRMD4B FSCN1 FSD1L FTH1 FURIN FUT4 FXYD6 FZD4 G0S2 GADD45B GARIN4 GAS7 GBP1 GBP2 GBP3 GBP4 GBP5 GBP6 GBP7 GCGR GCH1 GCNT2 GGT5 GJB2 GK GK3 GNB4 GNG10 GNG4 GPBP1 GPC4 GPC5 GPR108 GPR132 GPR137 GPR137B GPR155 GPR35 GPR42 GPR84 GRAMD1A GREM2 GRINA GSDMD GTF2B GTF3C6 GTPBP1 GTPBP2 HAPLN3 HCAR2 HCAR3 HDGFL3 HDX HELB HELZ2 HERC5 HERC6 HES4 HESX1 HIF1A HILPDA HIVEP1 HIVEP2 HLA-DRA HM13 HNRNPF HPN HS3ST3B1 HSCB HSD11B1 ICAM1 IDO1 IDO2 IER3 IER5 IFI16 IFI27 IFI35 IFI44 IFI44L IFI6 IFIH1 IFIT1 IFIT2 IFIT3 IFIT5 IFITM1 IFITM3 IFNG IFT56 IGFBP4 IGSF3 IKBKE IL10 IL12B IL12RB2 IL13 IL15 IL15RA IL17RD IL1A IL1B IL1RN IL23A IL27 IL2RA IL31RA IL36G IL4I1 IL6 INHBA INPP1 INPP4B INSIG1 IPO4 IRAK2 IRAK3 IRF1 IRF5 IRF7 IRF8 IRF9 IRS1 ISG15 ISG20 ISLR ISOC2 ITGA1 ITGB8 JAG1 JAK2 JAK3 JUNB JUP KARS1 KCNA2 KCNJ2 KCNK5 KCNN1 KDSR KIAA0040 KIAA1217 KIF1C KLF4 KLF5 KLHDC7B KMO KPTN KYNU L3MBTL3 LACC1 LACTB LAD1 LAG3 LAMA3 LAMB3 LAMP3 LAMP5 LAP3 LCN2 LGALS3 LGALS3BP LGALS9 LGMN LHFPL2 LILRB1 LILRB4 LIMK2 LMNB1 LMO2 LOC102723996 LOC107984936 LOC107986860 LOC107987292 LOC112267968 LOC124904395 LOC124904439 LONRF1 LPCAT2 LRRC32 LSS LTA LY6E LYSMD2 MAD2L2 MAFF MAGT1 MAP1LC3A MAP3K8 MAPK11 MARCKS MAS1 MASTL MB21D2 MCOLN2 MCTP1 MCTS2 METTL1 MFSD2A MGLL MLKL MMP14 MN1 MOB3C MOV10 MRAS MS4A7 MSC MT2A MTCL1 MTF1 MTHFD1L MTHFD2 MTMR11 MUC1 MX1 MX2 MYC MYD88 MYO10 MYO1B MYOF N4BP1 NABP1 NAPA NBN NDST2 NDUFA9 NECAP1 NECTIN2 NEK8 NEU4 NEURL3 NEXN NFE2L3 NFIL3 NFKB1 NFKB2 NFKBIA NFKBID NFKBIE NFKBIZ NIBAN1 NINJ1 NLN NLRC5 NME1 NMI NOCT NOD2 NR4A1 NRP2 NT5C3A NTN1 NUB1 NUCB1 NUDCD1 NUP62 OAF OAS1 OAS2 OAS3 OASL ORM1 ORM2 P2RX4 P2RX5 P2RX7 P2RY14 PABIR3 PAICS PALM2AKAP2 PARP10 PARP11 PARP12 PARP14 PARP9 PDCD1LG2 PDE4B PDGFRL PEA15 PEF1 PEG10 PELI1 PGAP1 PHF11 PI3 PI4K2B PIGV PIK3AP1 PIM1 PIM2 PIM3 PLA2G7 PLAC8 PLAGL2 PLEK PLEKHA4 PLEKHF2 PLEKHG7 PLEKHH1 PLGRKT PLK3 PLSCR1 PML PNPT1 POGLUT3 PPA1 PPM1K PPP1R15A PPP1R17 PRDM1 PRF1 PRG2 PRKD2 PRR5L PSMA2 PSMA3 PSMA4 PSMA6 PSMB8 PSMB9 PSME2 PSTPIP2 PTGER2 PTGER4 PTGES PTGIR PTGS2 PTK2B PTMS PTPN1 PTX3 PUS7 PYCR1 RAB12 RAB13 RAB20 RAB21 RAB29 RAP2C RARRES1 RASGEF1B RASGRP3 RASSF4 RBBP6 RBCK1 RBM43 RCN1 RELA RELB RFX2 RGL1 RGS1 RHBDF2 RHOV RIGI RIN2 RIPK1 RIPK2 RND1 RNF144B RNF152 RNF157 RNF19B RNF207 RNF213 RNF228 RPS6KC1 RSAD2 RTCB RTP4 RUMY1 RXFP1 SAMD4A SAMD9 SAMD9L SAMHD1 SAMSN1 SASH1 SAT1 SBNO2 SCARB2 SCARF1 SCN1B SCYL3 SDC4 SEC24A SEC24D SECTM1 SEMA6A SEPTIN4 SERPINB1 SERPINB9 SERPING1 SFRP1 SGPP2 SHFL SIGLEC1 SLAMF7 SLAMF8 SLC11A2 SLC12A8 SLC18B1 SLC1A2 SLC1A3 SLC25A28 SLC2A6 SLC30A4 SLC30A4-AS1 SLC31A2 SLC35A2 SLC35B2 SLC38A5 SLC39A8 SLC41A2 SLC43A3 SLC4A10 SLC6A12 SLC71A1 SLC7A5 SLC8A3 SLC9A8 SLCO5A1 SLFN12L SMCO4 SMG7 SMG9 SMPDL3A SNN SOBP SOCS1 SOCS3 SOD2 SORT1 SOX5 SP100 SP110 SP140 SP140L SPATC1 SPATS2L SPHK1 SPPL2A SPRED2 SPSB1 SQOR SRC SRGAP2 SRGN SSB SSTR2 SSTR3 STAP1 STARD8 STAT1 STAT2 STAT3 STAT5A STK3 STOM STOML1 STX11 SUCNR1 SYNPO SYNPO2 TAF4B TAGAP TANK TAP1 TAP2 TAPBP TASL TBC1D30 TCAF2 TCF7L2 TCFL5 TDRD7 TESK2 TFEC TFG TFRC TICAM1 TIFA TIFAB TLR3 TLR7 TMEM106A TMEM120A TMEM126B TMEM140 TMEM178B TMEM185B TMEM229B TMEM255A TMEM268 TMEM62 TMEM64 TNF TNFAIP2 TNFAIP3 TNFAIP6 TNFRSF18 TNFRSF4 TNFRSF9 TNFSF10 TNFSF13B TNFSF15 TNFSF9 TNIP1 TNIP3 TOP1 TOR1B TRAF1 TRAF2 TRAF4 TRAFD1 TRANK1 TREX1 TRIM14 TRIM21 TRIM22 TRIM25 TRIM26 TRIM36 TRIM38 TRIM5 TRIM56 TRIP10 TSPAN17 TTC21A TUBB6 TXN UBD UBE2L6 UBE2S UBE2Z UNC93B1 UPB1 USP18 USP42 VAMP5 VAV1 WARS1 WNT5A WNT5B WSB1 XAF1 XRN1 YEATS2 ZBP1 ZBTB32 ZC3H12A ZC3HAV1 ZCCHC2 ZDHHC9 ZFP36 ZFYVE26 ZNF200 ZNF267 ZNF385C ZNF620 ZNFX1 ZNG1A ZNG1B ZNRF1

Column: media-4.xlsx-Downregualted_DEGs-Collection_Method_Phlebotomy_draw
Genes (1299): ABCA2 ABCA3 ABCA7 ABCC5 ABCC6 ABCG1 ABHD11 ABHD14A ABHD15 ABHD17A ABHD4 ABHD5 ABHD8 ABI3 ABLIM2 ABTB1 ACACB ACAP1 ACAP3 ACOX1 ACP5 ACP6 ACSF2 ACSS1 ACSS2 ACTN1 ACTR1B ADAMTS10 ADAMTS5 ADAMTSL4 ADAP2 ADCY4 ADCY7 ADCY9 ADGRD1 ADGRE3 ADGRG1 ADGRG3 ADRB2 AGAP2 AGER AGO1 AGO4 AGPAT1 AGPAT2 AHNAK AIFM3 AK5 AKR7A2 AKT1 AKTIP ALAD ALDH3A2 ALDH3B1 ALS2CL AMDHD2 AMIGO1 AMPD2 AMZ1 ANKRD13D ANKRD23 ANKRD34B ANKRD63 ANKUB1 ANKZF1 ANO8 ANXA11 AOC2 AOC3 AP2A2 APAF1 APBB1 APBB1IP AQP3 ARAP3 ARHGAP25 ARHGAP30 ARHGAP4 ARHGAP45 ARHGAP9 ARHGEF1 ARHGEF18 ARHGEF4 ARHGEF40 ARID3A ARID3B ARL11 ARL3 ARMC7 ARPIN ARRB1 ARRDC1 ARRDC2 ARSA ARVCF ASB13 ASF1B ASGR1 ASGR2 ASPNAT ASRGL1 ATG16L2 ATG9A ATG9B ATOSB ATP1A3 ATP2A3 ATP6V0A1 ATP6V0E2 ATP8B3 AVPI1 AXIN1 B3GALT4 B3GAT1 B3GNT8 B4GAT1 BACE1 BAD BAIAP2 BAIAP3 BBC3 BCAS4 BCL7A BCL7C BCORL1 BCR BEGAIN BICD2 BICDL2 BIK BIN1 BLK BORCS6 BRAT1 BRD3 BRI3BP BRICD5 BST1 BTBD6 C10orf105 C11orf21 C14orf132 C15orf62 C16orf54 C16orf86 C1RL C21orf58 C2CD2L C2CD4D C5AR1 C5AR2 C6orf47 CA4 CABIN1 CABLES1 CABP4 CACHD1 CACNA1H CACNA1I CACNA2D2 CACNA2D4 CACNB4 CALCOCO1 CALHM2 CALML4 CAMK1 CAMK2G CAMKK1 CAPN1 CAPN12 CAPS CARD19 CARD9 CARHSP1 CARNS1 CARS2 CASP9 CASTOR1 CASTOR2 CAT CATSPER1 CBFA2T3 CBX7 CBX8 CCDC106 CCDC107 CCDC125 CCDC69 CCM2 CCN3 CCNG2 CCNJL CCPG1 CCR3 CD101 CD14 CD163 CD1C CD248 CD27 CD300A CD300C CD300E CD300LB CD300LF CD302 CD33 CD4 CD52 CD79B CD93 CDA CDC25B CDC42BPG CDC42EP4 CDH23 CDH26 CDK5R1 CDKN1B CDKN1C CEACAM4 CEBPA CEBPE CELF2 CELSR2 CEP250 CEP295NL CEP63 CERK CFAP119 CFAP92 CHAF1A CHLSN CHMP1B CHPF2 CHST13 CHST14 CHST15 CHST7 CIDEB CIMIP2A CIROZ CKLF CLCN4 CLDN9 CLEC10A CLMB CLMN CLSTN3 CLTCL1 CMIP CMTM1 CMTM2 CMTM4 CNNM2 CNNM3 CNPY3 CNPY4 CNR1 CNR2 CNTNAP3 CNTNAP3C COL18A1 COL5A3 COL6A3 COL8A2 COLGALT1 COMMD5 COQ8A COQ8B CORO1A CORO1B CORO1C CORO2A CORO2B CORO7 CPED1 CPPED1 CPTP CR1 CRACDL CREB5 CRISPLD2 CROCC2 CRTAP CRYL1 CSAD CSF1R CSF2RA CSRP1 CTDSP1 CTNNBIP1 CTPS2 CTSD CTSF CUEDC1 CXCR1 CXCR2 CXXC5 CYB561D1 CYBRD1 CYP1B1 CYP2S1 CYP4F3 CYTH2 CYTH3 DAAM2 DAGLB DALRD3 DAPK2 DBN1 DBNDD1 DBNL DBP DCAF15 DCHS1 DDR1 DEF6 DEF8 DENND10 DENND1C DENND3 DENND6B DGAT1 DGAT2 DGCR2 DGKD DGKG DGKZ DHRS7 DHRS9 DHX34 DIPK1B DLG4 DLG5 DNAAF11 DNAJC4 DNASE1 DNASE2 DNMBP DOCK5 DOK1 DOK2 DOK3 DOK7 DOP1B DPEP2 DPEP3 DPY19L3 DTX1 DUS2 DUSP18 DUSP7 DVL1 DYRK1B ECH1 EEPD1 EGLN1 EGR1 EHD3 EHMT2 ENDOV ENHO ENKD1 ENO2 ENTPD1 EPHA1 EPHA4 EPHB1 EPHB3 EPHB6 EPN2 EPOR EPPK1 EPS15L1 ERCC1 ERCC2 ERF ERV3-1 ESR2 ESYT1 EVA1B EXTL3 EZH1 F11R F2RL1 FADS1 FADS2 FADS3 FAHD2B FAM124B FAM131A FAM167A FAM174A FAM193B FAM20C FAM43A FAM53B FAM53C FAM78A FAM89B FBLN2 FBP1 FBXL16 FBXL20 FCHO1 FCHSD1 FCRL6 FCRLA FDXR FGD3 FGFBP2 FHOD1 FLCN FLII FLNA FLT4 FLYWCH1 FMO5 FNDC11 FOS FOXO3 FRAT1 FRAT2 FRMPD3 FRY FUCA1 FUT7 FUZ FZD2 G6PD GAA GAL3ST4 GALK1 GALNS GALNT14 GASK1B GBA2 GCHFR GDF7 GDPD3 GDPD5 GFOD2 GFRA2 GHDC GHRL GIPR GIT1 GLMP GNA11 GNAI2 GNAO1 GNB1L GNG7 GPA33 GPAT3 GPBAR1 GPC2 GPR146 GPR153 GPR160 GPR162 GPR20 GPR27 GRAMD1C GRAMD4 GRAP GRK2 GRK6 GSR GSTM4 GUCY2D GZMM H1-10 H2AC6 H2AJ H2AX HABP4 HAGHL HAL HDAC10 HDAC11 HDAC5 HDAC7 HDGFL2 HEBP2 HEXIM1 HHEX HK3 HKDC1 HLA-DMB HMG20B HMGB2 HMOX1 HOMER3 HPCAL1 HRH2 HRK HS1BP3 HSPA2 HSPA6 HSPG2 HTR6 HVCN1 ID3 IER5L IFFO1 IGF1R IGF2R IGSF9B IKBIP IL16 IL17RA IL34 IL6R IL9R IMPA2 INAFM2 INF2 ING1 INKA1 INKA2 INPP4A INPP5A INPPL1 INSR IQCE IRAG1 IRAG2 IRF2BPL IRF3 IRS2 ISL2 ITGA5 ITGAL ITGAM ITGB2 ITGB4 ITGB7 ITPK1 ITPKB JAML JDP2 JMJD7 JPT1 KANK3 KATNB1 KBTBD11 KCNAB2 KCNE1 KCNE3 KCNG1 KCNK6 KCNMB4 KCNQ1 KCTD15 KCTD7 KDM4B KIAA0319 KIAA0513 KIAA0930 KIAA2013 KIF21B KIF27 KIF3C KLC2 KLF2 KLF7 KLHDC8B KLHL14 KLHL21 KLHL22 KLHL3 KMT5C KRABD2 KRT72 KRT73 KRT86 KY LAMA5 LAMB2 LAMTOR4 LARGE2 LASP1 LAT LBR LCN10 LDB1 LDLRAP1 LFNG LGALS2 LGR6 LILRA2 LIMD2 LIME1 LIMK1 LIMS2 LIN7A LINGO3 LLGL2 LMTK1 LMTK3 LOC101928044 LOC107985876 LOC112267855 LOC112268330 LOC124900214 LOC124900275 LOC124900301 LOC124903211 LOC124903372 LOC124903671 LOC124903698 LOC124904077 LOC124905115 LOC124905135 LOC124908044 LOC124908047 LOC728392 LONRF3 LOXL3 LPAR5 LPCAT4 LRCH4 LRFN1 LRFN4 LRP1 LRP3 LRRC25 LRRC4 LRRC45 LRRC75A LRRC8A LRRK1 LRWD1 LSP1 LSR LTB4R LTB4R2 LTBP4 LY9 LYL1 MAFA MAGEF1 MAMSTR MAN2A2 MANBA MANSC1 MAP1S MAP3K12 MAP3K3 MAP4K2 MAP7D1 MAPK13 MAPK3 MAPK7 MAPK8IP3 MAPKAPK3 MARVELD1 MAST3 MATK MAZ MBP MCAM MCM5 MED22 MEF2D MEGF6 MEGF9 MFGE8 MFNG MGAT4B MGAT5 MGST2 MIB2 MICAL1 MIEF2 MIGA2 MINDY1 MINK1 MKNK2 MLXIP MME MMP11 MMP25 MMP28 MNMIP1 MNT MOB3A MOSPD3 MPPE1 MPST MPZL1 MPZL2 MPZL3 MRI1 MROH1 MROH6 MRPL41 MS4A4E MS4A6A MSL1 MTARC1 MTCL2 MTSS1 MUC8 MXD4 MXRA8 MYADM MYCL MYH9 MYO15B MYO18A MYO1F MYO5A MYO7A MZF1 N4BP3 NAA80 NAAA NAB2 NACC2 NADSYN1 NAIP NAPRT NATD1 NBEAL2 NCAPD2 NDEL1 NDRG2 NDST1 NECAB2 NECAB3 NEIL1 NEK6 NFE2 NHERF1 NHS NHSL2 NIBAN3 NLRC3 NLRP1 NLRP12 NLRP6 NLRX1 NMT2 NMUR1 NOG NOL4L NOS3 NOSIP NOTCH4 NPEPL1 NPL NPRL2 NPTXR NQO2 NR2F6 NRBP2 NRCAM NRG1 NRROS NSG1 NTHL1 NUAK2 NUDT16 NUDT16L1 NUMBL OCEL1 OGFOD2 OGFRL1 OGG1 OLFM2 OPRL1 ORAI2 ORAI3 OSBPL10 OSBPL2 OSBPL8 OTUD1 OTX1 OXER1 P2RX1 P2RY8 P3H1 P3H4 PACS1 PACS2 PACSIN1 PACSIN2 PADI4 PAFAH2 PALD1 PALLD PANK4 PANX2 PAQR4 PAQR7 PARD6A PARVG PBXIP1 PC PCBP4 PDGFC PDK2 PDK4 PDLIM2 PDPK1 PDXP PDZD4 PDZD8 PEAK3 PECAM1 PECR PELI3 PER1 PEX6 PFKFB4 PGAP6 PGD PGGHG PGM2 PGP PGPEP1 PHC2 PHETA1 PHF20 PHKA2 PHKG2 PHLDB3 PHOSPHO1 PI16 PIEZO1 PINK1 PIP4P2 PIP5K1C PISD PITPNM1 PITPNM2 PKD1 PKN1 PLA2G4B PLB1 PLCB1 PLCB2 PLCD1 PLCG2 PLCH2 PLD3 PLD4 PLEC PLEKHF1 PLEKHG3 PLEKHM1 PLK2 PLLP PLOD1 PLP2 PLPPR2 PLSCR3 PLXDC1 PLXDC2 PLXNA2 PLXNA3 PLXND1 PMM1 PNPLA2 PNPLA6 POLD4 POLM POMT1 PPFIA4 PPM1F PPM1H PPM1M PPP1R12B PPP1R3D PPP1R3E PPP1R9B PPP4R1 PRADC1 PRAM1 PRKACA PRKAR1B PRKAR2A PRKCB PRKCZ PROK2 PRR12 PRR33 PRR7 PRSS23 PRX PRXL2B PSD4 PSRC1 PSTPIP1 PTCH1 PTEN PTGDR PTGDR2 PTGFRN PTK7 PTOV1 PTPRE PWWP3A PXN PYCARD PYGB PYGL PYROXD2 RAB11FIP1 RAB11FIP4 RAB32 RAB36 RAB37 RAB3D RAB40B RAB40C RAI1 RAP1GAP2 RARG RASAL1 RASAL3 RASD1 RASGEF1A RASGRP2 RASSF1 RASSF2 RASSF7 RCN3 RCSD1 REEP4 REM2 RENBP RETREG2 REX1BD RFLNB RGCC RGS12 RGS14 RGS19 RGS2 RHOB RHOBTB2 RIMBP3 RIN1 RIPOR1 RNASET2 RNF112 RNF130 RNF135 RNF166 RNF215 RNF44 RNPEP RNPEPL1 ROGDI RPGRIP1 RPH3A RPS6KA1 RPS6KA4 RRAS RSPH3 RTN3 RUSC2 RXRA S100A5 S100Z S1PR3 S1PR4 SAMD1 SAP25 SAPCD2 SBF1 SCAI SCAP SCARB1 SCARF2 SCRN2 SDC3 SEC14L1 SELPLG SEMA4B SEMA4C SEMA6B SEMA6C SEPTIN10 SEPTIN9 SERINC2 SERPINF2 SFI1 SFRP5 SFXN3 SFXN5 SGSH SGSM1 SH2D3C SH3BP5L SH3GLB2 SH3TC1 SHISAL2A SHROOM1 SIGIRR SIGLEC15 SIGLEC7 SIN3B SIPA1 SIRPB1 SIRPB2 SIRPD SIRPG SIRT2 SIRT7 SIT1 SKI SLC10A3 SLC11A1 SLC12A4 SLC12A9 SLC16A10 SLC16A14 SLC16A3 SLC16A5 SLC17A9 SLC19A1 SLC22A15 SLC22A23 SLC24A4 SLC25A29 SLC25A35 SLC25A42 SLC26A6 SLC27A1 SLC2A4RG SLC2A9 SLC30A1 SLC35E2B SLC35E3 SLC36A1 SLC37A2 SLC38A12 SLC40A1 SLC43A1 SLC45A3 SLC45A4 SLC46A1 SLC46A2 SLC49A4 SLC66A1 SLC67A1 SLC7A8 SLC9A1 SLC9D1 SLX1A SMAD6 SMARCD3 SMIM10L2A SMIM14 SMPD1 SNAI3 SNAPC2 SNED1 SNPH SNTB2 SNX18 SNX21 SNX22 SNX30 SNX33 SORBS3 SORL1 SOWAHC SOWAHD SOX13 SOX4 SPDYE18 SPINT1 SPIRE2 SPNS2 SPNS3 SPOCK2 SPON2 SPRED1 SPSB3 SPTAN1 SPTBN1 SRPK2 SRXN1 SSH1 SSH3 ST14 ST3GAL6 ST6GALNAC2 ST6GALNAC6 STAB1 STARD9 STIM1 STK10 STMN3 STX10 STXBP1 STXBP5 SUFU SULF2 SULT1A1 SULT1A2 SUN2 SUOX SVIL SYAP1 SYK SYNGR1 SYTL1 TACC3 TADA3 TAFAZZIN TAGLN TALDO1 TAMALIN TANGO2 TAS2R60 TBC1D10A TBC1D10C TBC1D14 TBC1D17 TBC1D2 TBKBP1 TBL1X TBXA2R TCEA3 TCF3 TCP11L2 TECPR1 TEPSIN TESMIN TEX22 TFEB TGFA TGFBI TGFBR3 THBD THOC5 THRA TIGD3 TIGD5 TIMP2 TJP3 TK2 TKT TKTL1 TLE1 TLE2 TLR6 TLR9 TM6SF1 TMBIM1 TMC6 TMCC1 TMCC3 TMEM144 TMEM169 TMEM170B TMEM184B TMEM204 TMEM273 TMEM38A TMEM45B TMEM71 TMEM86A TMEM9 TMEM91 TMPPE TMT1A TNFRSF10C TNFRSF12A TNFRSF13C TNFRSF8 TNFSF12 TNFSF13 TNFSF14 TNRC18 TNS3 TOB1 TOGARAM2 TOLLIP TOM1L2 TOR2A TP53I11 TP53I13 TPCN1 TPD52L2 TPST2 TRABD TRAF3IP3 TRAPPC14 TRERF1 TRIM2 TRIM24 TRIM3 TRIM65 TRIM7 TRIM8 TRIOBP TRNP1 TRPM4 TRPM6 TSC22D3 TSEN54 TSHZ3 TSLIG3C TSPAN32 TSPAN4 TSPO TST TTC13 TTC22 TTC9 TTYH3 TUBA1A TUBA4A TUBB4A TWF2 UAP1L1 UBAC1 UBE2R2 UBN1 UBTD1 UBTF UBXN11 UCP2 ULK1 ULK2 UMODL1 UNC13D UNKL USP20 VAMP1 VAMP2 VASH1 VAT1 VCAN VCL VENTX VGF VIPR1 VPREB3 VPS26B VSIG1 VSIR VSTM1 VWF WDFY2 WDR81 WIPI2 WLS WNT7A XKR8 XKRX XYLT1 YIF1B YPEL1 YPEL3 YPEL4 ZBTB16 ZBTB34 ZBTB48 ZBTB7B ZCCHC24 ZDHHC1 ZDHHC7 ZFAND2B ZFP36L2 ZFPM1 ZFTRAF1 ZMIZ1 ZNF106 ZNF185 ZNF318 ZNF319 ZNF324 ZNF362 ZNF385A ZNF395 ZNF398 ZNF439 ZNF467 ZNF491 ZNF516 ZNF524 ZNF552 ZNF69 ZNF692 ZNF703 ZNF746 ZNF768 ZNF836 ZNF844 ZYX
